Source: Rummagene, which extracts columns of genes from supplementary tables. Genes are given as human symbols even where the study used another organism, and not in the table's order.

Genes (30): LDB3 MBNL2 SOS1 ATP2A1 IMPDH2 NFIX VPS39 SORBS1 CLCN1 ALPK3 ARFGAP2 CAMK2B INSR NRAP MYOM1 COPZ2 FXR1 CACNA1S PHKA2 ABLIM2 CAPZB MYBPC1 PDLIM3 TTN NCOR2 KIF13A GFPT1 MBNL1 MLF1 ANK2
Column: v1.xml-Table_1-Unnamed_0

Paper: PMC5689469
